Paper: PMC4054941
Source: Rummagene, which extracts columns of genes from supplementary tables. Genes are given as human symbols even where the study used another organism, and not in the table's order.

Column: v1.xml-Table_3-Gene-set
Genes (7): TOMM20 TOMM40 TOMM70 TOMM22 TOMM6 TOMM7 TOMM5
